Paper: PMC9086502
Gene lists read by software from the paper's tables and supplementary files (Rummagene). Names were converted to human gene symbols, whatever the organism studied; row order is not kept.

Column: JCB_202111100.nxml--Antibody
Caption: at RT with primary antibodies diluted in blocking solution at the concentrations specified in **Table 1**ATF4CHOPEdc3FLAGGM130G3BP1LAMP1LC3PMP70p-eIF2αPKRp-PKR4E-T
Genes (8): ATF4 GOLGA2 MAP1LC3A ABCD3 G3BP1 DDIT3 EIF2AK2 LAMP1
